Paper: PMC7438573
Gene lists read by software from the paper's tables and supplementary files (Rummagene). Names were converted to human gene symbols, whatever the organism studied; row order is not kept.

Column: Table_8.XLSX-Table-S12-fromSYMBOL
Caption: on the 576 DEGs. The genes were significantly clustered into eight networks (Figure S6, **Table S8**)  Click here for additional data file
Genes (101): ABCB11, ACAD11, ACADL, ADH1A, ADH4, ADORA2B, ADRA1B, ADRB1, ADRB2, AFM, AHNAK2, AKR7A3, ANG, ASCL2, B3GNT4, BHMT2, CAT, CD207, CD7, CD79A, CHST1, CILP2, CNFN, COL5A3, CYP2B6, DAO, DDIT4L, DIRAS3, DKK1, DKKL1, DNMT3L, ENO2, ENPEP, ETNPPL, FA2H, FFAR2, FMN1, FMO4, FOXF2, FZD1, FZD2, GABBR2, GCKR, GJB3, GLI1, GPC4, GPR84, GYS2, H2AC25, HAO1, HK2, HOXA1, HOXA2, IFIT1, IGFBP1, IGFBP2, ITGB8, KEL, KIAA1549, KLF15, LAMP5, LIMD2, LPCAT1, MAB21L2, MMP1, MMP10, MT1X, MYH4, NAT14, NKD1, OGDHL, OSR1, PCSK1N, PEG10, PLA2G4A, PNMA1, PON1, RANBP3L, RGS2, RHOV, S100P, SCN3B, SCTR, SIX2, SKA1, SLC51A, SOX4, SRPX2, SULT2A1, SV2A, SYT13, TECTB, TLCD4, TLL2, TMEM151A, TMEM65, TNNC1, UBASH3B, UGT1A4, ZNF296, ZNF880

Column: Table_8.XLSX-Table-S12-toSYMBOL
Caption: on the 576 DEGs. The genes were significantly clustered into eight networks (Figure S6, **Table S8**)  Click here for additional data file
Genes (113): ABCB11, ACAD11, ACADL, ADH4, ADORA2B, ADRA1B, ADRB1, ADRB2, AFM, AHNAK2, AKR7A3, ANG, ASCL2, B3GALT2, B3GNT4, BHMT2, C1QL4, CAT, CD207, CD7, CD79A, CFAP57, CHST1, CILP2, CLEC5A, COL5A3, CXCL17, CYP2B6, DDIT4L, DIRAS3, DKK1, DNMT3L, ENO2, ENPEP, ETNPPL, FFAR2, FMN1, FMO4, FOXF2, FTCDNL1, FZD1, FZD2, GABBR2, GAPT, GCKR, GIPR, GJB3, GLI1, GPC4, GPR84, GYS2, H2AC25, HAO1, HK2, HOXA1, IFIT1, IGFBP1, IGFBP2, ITGB8, KEL, KIAA1549, KLF15, LAMP5, LPCAT1, MAB21L2, MARCKSL1, MMP1, MMP10, MT1X, MYH4, NANOS1, NCEH1, NKD1, NMB, NPTX2, OGDHL, OSR1, PAH, PCSK1N, PEG10, PGAP4, PLA2G4A, PNMA1, PON1, POU2AF3, PRR15L, RANBP3L, RHOV, S100P, SCN3B, SELENOP, SIX2, SKA1, SLC25A34, SLC51A, SPIB, SRPX2, STMN3, SULT2A1, SV2A, TECTB, TET1, TLCD4, TLL2, TMEM151A, TMEM82, TNNC1, TRNP1, UBASH3B, UGT1A4, ZNF296, ZNF853, ZNF880

Column: Table_9.XLSX-Table-S13-Symbol
Caption: of 71 genes were identified as risk factors for the OS of HCC patients (**Table S9**)  Click here for additional data file
Genes (446): ABCB11, ABHD1, ABR, ACAD11, ACADL, ACADSB, ACAN, ACSM2A, ACSM3, ACSM5, ADAMDEC1, ADAP1, ADH1A, ADH1B, ADH1C, ADH4, ADORA2B, ADRA1B, ADRB1, ADRB2, AFM, AGR2, AHNAK2, AKR7A3, ALAD, ALDH2, ALOX15B, AMPD3, ANG, ANLN, ANO4, ANO9, ANXA10, ANXA3, AOX1, APLP1, ARID3A, ARTN, ASCL2, ATOH8, ATP1A3, ATP8A2, AZGP1, B3GALT2, B3GNT4, B4GALNT4, BAIAP2L2, BANK1, BCAS1, BCKDHB, BCO2, BDH1, BEAN1, BHMT, BHMT2, BIRC5, BTNL9, C19orf33, C1QL4, C2orf15, C8A, C8orf88, CA12, CA14, CA9, CACNA2D3, CALCA, CAT, CCDC136, CCDC158, CCL16, CD19, CD207, CD24, CD7, CD79A, CDCA7, CDH23, CDH3, CDH6, CERS1, CES2, CES5A, CFAP221, CFAP57, CHI3L2, CHST1, CHST10, CILP2, CLEC5A, CNDP1, CNFN, CNTNAP1, COL5A3, COL7A1, COMP, CPEB3, CPED1, CPLX2, CRACD, CRB2, CREB3L1, CRHBP, CRYM, CTBP2, CTNND2, CTSE, CXCL17, CYB5A, CYP11A1, CYP1A1, CYP2B6, CYP3A4, CYP3A43, CYP3A5, CYP4A11, CYP4F3, DAO, DDIT4L, DDR1, DEPDC7, DIRAS3, DKK1, DKKL1, DMKN, DNAAF1, DNM1, DNMT3L, DRD1, DSCAML1, DSG2, DUOX2, ECHDC3, EFHD1, EGLN3, EHHADH, ELF4, ELOVL7, EMP3, ENO2, ENPEP, ENTPD2, EPHX2, EPN3, ETFDH, ETNK2, ETNPPL, F11, FA2H, FAM171A2, FANK1, FCGR1A, FCRL5, FFAR2, FGFR1, FGGY, FKBP10, FMN1, FMO3, FMO4, FOLH1, FOLR1, FOXF2, FRAS1, FRMD1, FTCD, FTCDNL1, FUT3, FZD1, FZD2, G6PD, GABBR1, GABBR2, GALNT14, GAPT, GAS2L3, GAS7, GCDH, GCK, GCKR, GCSAM, GDNF, GFRA1, GHRHR, GIPR, GJB3, GLB1L2, GLDN, GLI1, GLYAT, GNE, GPC4, GPR146, GPR161, GPR84, GPT, GRB7, GRIK4, GSTM5, GYS2, H2AC25, HAO1, HES2, HHIPL2, HK2, HMCN2, HMGA1, HOMER3, HORMAD2, HOXA1, HOXA2, HOXA3, HPD, HS6ST2, HTR1D, IER3, IFI27, IFIT1, IGF2, IGF2BP3, IGFBP1, IGFBP2, IGLON5, ISYNA1, ITGA3, ITGB8, ITIH1, ITIH5, IYD, KAZALD1, KCNH2, KCNQ4, KCTD17, KEL, KIAA1549, KIF12, KIF26B, KLF15, KLHL4, L1CAM, LAD1, LAMP5, LDHD, LIMCH1, LIMD2, LIMK1, LPCAT1, LRCOL1, LRP8, LRRC1, LYPD1, M1AP, MAB21L2, MACC1, MARCKSL1, MARK1, MASP2, MATN3, MBOAT2, MCOLN2, MDFI, MEX3A, MFSD2A, MIOX, MMP1, MMP10, MMP12, MNMIP1, MORN3, MPP2, MRO, MT1X, MTCL1, MUC1, MYBL2, MYCL, MYH4, MYLK, MYO1B, MYRIP, NAGS, NANOS1, NAT14, NCEH1, NCF1, NEURL1, NEURL3, NKD1, NLRP6, NMB, NPTX2, NR1I3, OGDHL, OSR1, PACSIN1, PAH, PCK2, PCSK1N, PDCD1, PDE11A, PDE2A, PDE5A, PDE6B, PDGFD, PEG10, PEG3, PFKFB1, PFKFB3, PFKFB4, PFN2, PGAP4, PHYHIPL, PIPOX, PITX1, PKHD1, PKIA, PLA2G4A, PLA2G7, PLAC8, PLBD1, PLEKHB1, PLTP, PLXNB3, PNMA1, PON1, POU2AF1, POU2AF3, PPP1R9A, PROZ, PRR11, PRR15L, PTGES3L, QDPR, RAB25, RAB34, RAMP1, RANBP3L, RASAL1, RECQL4, REN, RGPD3, RGS2, RHBDL3, RHBG, RHOV, ROBO2, RORA, RSPH14, S100A2, S100P, SAA1, SCIN, SCN3B, SCTR, SCUBE1, SEC14L3, SEC16B, SEMA3C, SERPINE2, SEZ6, SH3YL1, SHMT1, SHOX2, SIX2, SKA1, SLC13A2, SLC16A2, SLC16A3, SLC1A2, SLC1A5, SLC22A1, SLC25A34, SLC2A1, SLC44A3, SLC4A11, SLC4A3, SLC51A, SLC52A3, SLFN13, SLITRK4, SMIM22, SNAP25, SNCAIP, SOX4, SPATC1L, SPHK1, SPIB, SPINT1, SPINT2, SRPX2, ST3GAL6, STEAP1B, STMN3, STRA6, STX1B, SULT2A1, SV2A, SYCP2, SYT13, TECTB, TERT, TET1, TFF3, TGFBR3, TICRR, TLCD4, TLDC2, TLL2, TMC5, TMEM132A, TMEM151A, TMEM25, TMEM65, TMEM82, TMPRSS3, TNNC1, TOR4A, TPPP3, TREH, TREM1, TRIM9, TRIP13, TRNP1, TRO, TTLL6, UBASH3B, UGT1A4, UGT2B10, UPB1, USH2A, VSIG2, VWA5B2, VXN, WNK2, WTIP, YBX3, ZFAND5, ZNF239, ZNF280B, ZNF296, ZNF385B, ZNF415, ZNF667, ZNF714, ZNF853, ZNF880

Column: Table_2.XLSX-Table-S2-Table-S2_Energy_metabolism_related_genes
Caption: genes related to energy metabolism were sorted out from 11 metabolic pathways (Tables S1, **S2**)  Energy metabolism related genes  Click here for additional data file
Genes (590): AAAS, AADAC, ABCC5, ABHD10, ABHD14B, ABO, ACAA2, ACAD10, ACAD11, ACADL, ACADM, ACADS, ACADVL, ACAN, ACBD6, ACBD7, ACO2, ACOT1, ACOT11, ACOT12, ACOT13, ACOT2, ACOT7, ACOT9, ACSF2, ACSM1, ACSM2A, ACSM2B, ACSM3, ACSM4, ACSM5, ACSM6, ACSS1, ACSS2, ACY1, ACY3, ADH1A, ADH1B, ADH1C, ADH4, ADH5, ADH6, ADH7, ADHFE1, ADPGK, AGL, AGRN, AHCY, AHR, AHRR, AIP, AKR1A1, AKR1B1, AKR7A2, AKR7A3, AKR7L, ALDH1A1, ALDH1B1, ALDH2, ALDH3A1, ALDOA, ALDOB, ALDOC, AOC1, AOC2, AOC3, ARNT, ARNT2, ARSB, AS3MT, B3GALT1, B3GALT2, B3GALT4, B3GALT5, B3GALT6, B3GAT1, B3GAT2, B3GAT3, B3GNT2, B3GNT3, B3GNT4, B3GNT7, B4GALNT2, B4GALT1, B4GALT2, B4GALT3, B4GALT4, B4GALT5, B4GALT6, B4GALT7, B4GAT1, BCAN, BGN, BPGM, BPHL, BPNT1, BPNT2, BSG, CALM1, CBR3, CD44, CEMIP, CES1, CES2, CES3, CHAC1, CHAC2, CHP1, CHPF, CHPF2, CHST1, CHST11, CHST12, CHST13, CHST14, CHST15, CHST2, CHST3, CHST5, CHST6, CHST7, CHST9, CHSY1, CHSY3, CMBL, CNDP2, COMT, CRYL1, CS, CSGALNACT1, CSGALNACT2, CSPG4, CSPG5, CYB5B, CYB5R3, CYP11A1, CYP11B1, CYP11B2, CYP19A1, CYP1A1, CYP1A2, CYP1B1, CYP21A2, CYP24A1, CYP26A1, CYP26B1, CYP26C1, CYP27A1, CYP27B1, CYP2A13, CYP2A6, CYP2A7, CYP2B6, CYP2C18, CYP2C19, CYP2C8, CYP2C9, CYP2D6, CYP2E1, CYP2F1, CYP2J2, CYP2R1, CYP2S1, CYP2U1, CYP2W1, CYP39A1, CYP3A4, CYP3A43, CYP3A5, CYP3A7, CYP46A1, CYP4A11, CYP4A22, CYP4B1, CYP4F11, CYP4F12, CYP4F2, CYP4F22, CYP4F3, CYP4F8, CYP4V2, CYP51A1, CYP7A1, CYP7B1, CYP8B1, D2HGDH, DBI, DCN, DCXR, DECR1, DERA, DLAT, DLD, DLST, DPEP1, DPEP2, DPEP3, DSE, DSEL, ECHS1, ECI1, ENO1, ENO2, ENO3, EPHX1, EPM2A, ESD, EXT1, EXT2, FAHD1, FBP1, FBP2, FDX1, FDX2, FDXR, FH, FMO1, FMO2, FMO3, FMOD, FUT1, FUT2, FUT3, FUT4, FUT5, FUT6, FUT7, FUT9, G6PC1, G6PC2, G6PC3, G6PD, GAA, GALE, GALK1, GALT, GAPDH, GAPDHS, GBE1, GCK, GCKR, GCLC, GCLM, GGCT, GGT1, GGT5, GGT6, GGT7, GLB1, GLB1L, GLCE, GLO1, GLYAT, GLYATL1, GLYATL2, GLYATL3, GLYCTK, GNPDA1, GNPDA2, GNS, GOT1, GOT2, GPC1, GPC2, GPC3, GPC4, GPC5, GPC6, GPI, GSS, GSTA1, GSTA2, GSTA3, GSTA4, GSTA5, GSTK1, GSTM1, GSTM2, GSTM3, GSTM4, GSTM5, GSTO1, GSTO2, GSTP1, GSTT1, GSTT2, GSTT2B, GSTZ1, GUSB, GYG1, GYG2, GYS1, GYS2, HADH, HADHA, HADHB, HAGH, HAS1, HAS2, HAS3, HEMK2, HEXA, HEXB, HK1, HK2, HK3, HMMR, HPGDS, HPSE, HPSE2, HS2ST1, HS3ST1, HS3ST2, HS3ST3A1, HS3ST3B1, HS3ST4, HS3ST5, HS3ST6, HS6ST1, HS6ST2, HS6ST3, HSP90AB1, HSPG2, HYAL1, HYAL2, HYAL3, IDH2, IDH3A, IDH3B, IDH3G, IDS, IDUA, KERA, KHK, L2HGDH, LALBA, LDHA, LDHAL6A, LDHAL6B, LDHB, LDHC, LUM, LYVE1, MAN2B1, MAN2B2, MAN2C1, MANBA, MAOA, MAOB, MAT1A, MAT2A, MAT2B, MCAT, MCEE, MDH1, MDH2, ME1, ME2, ME3, MECR, MGST1, MGST2, MGST3, MMAA, MMUT, MPC1, MPC2, MTR, MTRR, NAGLU, NAT1, NAT2, NCAN, NCOA1, NCOA2, NDC1, NDST1, NDST2, NDST3, NDST4, NDUFAB1, NHLRC1, NNMT, NNT, NQO2, NR1H4, NUP107, NUP133, NUP153, NUP155, NUP160, NUP188, NUP205, NUP210, NUP214, NUP35, NUP37, NUP42, NUP43, NUP50, NUP54, NUP58, NUP62, NUP85, NUP88, NUP93, NUP98, OGDH, OGN, OMD, OPLAH, PAOX, PAPSS1, PAPSS2, PC, PCCA, PCCB, PCK1, PCK2, PCTP, PDHA1, PDHA2, PDHB, PDHX, PDK1, PDK2, PDK3, PDK4, PDP1, PDP2, PDPR, PFKFB1, PFKFB2, PFKFB3, PFKFB4, PFKL, PFKM, PFKP, PGAM1, PGAM2, PGD, PGK1, PGK2, PGLS, PGM1, PGM2, PGM2L1, PGP, PHKA1, PHKA2, PHKB, PHKG1, PHKG2, PKLR, PKM, PODXL2, POFUT3, POFUT4, POM121, POM121C, POMC, POR, PPARD, PPP1R3C, PPP2CA, PPP2CB, PPP2R1A, PPP2R1B, PPP2R5D, PRELP, PRKACA, PRKACB, PRKACG, PRPS1, PRPS1L1, PRPS2, PTGES3, PTGIS, PTGS1, PYGB, PYGL, PYGM, RAE1, RANBP2, RBKS, RHCE, RHD, RPE, RPEL1, RPIA, RPS27A, RXRA, SDC1, SDC2, SDC3, SDC4, SDHA, SDHB, SDHC, SDHD, SEC13, SEH1L, SGSH, SHPK, SLC16A1, SLC16A3, SLC16A8, SLC25A1, SLC25A10, SLC25A11, SLC25A12, SLC25A13, SLC26A1, SLC26A2, SLC2A1, SLC35B2, SLC35B3, SLC35D1, SLC35D2, SLC37A1, SLC37A2, SLC37A4, SLC9A1, SMOX, SORD, ST3GAL1, ST3GAL2, ST3GAL3, ST3GAL4, ST3GAL6, ST6GALNAC6, STAB2, SUCLA2, SUCLG1, SUCLG2, SULT1A1, SULT1A2, SULT1A3, SULT1A4, SULT1B1, SULT1C2, SULT1C4, SULT1E1, SULT2A1, SULT2B1, SULT4A1, SULT6B1, TALDO1, TBXAS1, THEM4, THEM5, TKFC, TKT, TPI1, TPMT, TPR, TPST1, TPST2, TRMT112, UBA52, UBB, UBC, UGDH, UGP2, UGT1A1, UGT1A10, UGT1A3, UGT1A4, UGT1A5, UGT1A6, UGT1A7, UGT1A8, UGT1A9, UGT2A1, UGT2A3, UGT2B10, UGT2B11, UGT2B15, UGT2B17, UGT2B28, UGT2B4, UGT2B7, UGT3A1, UGT3A2, UST, VCAN, VDAC1, XYLB, XYLT1, XYLT2
